Paper: PMC9258132
Gene lists read by software from the paper's tables and supplementary files (Rummagene). Names were converted to human gene symbols, whatever the organism studied; row order is not kept.

Column: LSA-2021-01327_TableS5.xlsx-Tabelle1-Gene_name
Genes (597): AAMP, ABCD1, ABCD3, ABCF2, ACACA, ACLY, ACP1, ACTL6A, ADRM1, ADSL, AFG2B, AFG3L2, AGL, AHCY, AHSA1, AIFM1, AIMP1, AIMP2, ALDOA, ALDOC, ALG1, APEH, APOD, APOL2, APPBP2, ARG1, ARGLU1, ARID2, ARL6IP4, ASS1, ATAD3A, ATAD3B, ATP1A1, ATP5F1A, ATP5F1B, ATP5F1C, ATP5MK, ATP5PO, ATP6V0D1, ATP6V1A, ATP6V1H, ATXN10, ATXN2L, AUP1, BAG2, BAG3, BRIX1, BSG, BUB3, C1orf35, C8orf33, CAD, CAND1, CANX, CAPRIN1, CARM1, CASP14, CCAR2, CCDC47, CCDC86, CCT2, CCT3, CCT4, CCT5, CCT6A, CCT7, CCT8, CDKN2A, CFL1, CHCHD3, CHLSN, CKB, CKM, CLPX, CLTC, CLU, CMBL, CNP, COPA, COPB2, CPS1, CPT1A, CS, CSDE1, CSE1L, CSTA, CTPS1, CTSC, CUL4A, CYC1, DARS1, DCD, DDB1, DDX1, DDX17, DDX21, DDX24, DDX39A, DDX41, DDX5, DHRS12, DHX15, DHX30, DHX9, DLD, DNAJA1, DNAJA2, DNAJB11, DNAJB12, DNAJB6, DNAJC10, DNAJC7, DNM1, DPM1, DPYSL2, DPYSL3, DPYSL5, DRG1, DSC1, DSG1, DSP, DYNC1H1, DYNC1LI2, EBNA1BP2, ECHDC1, EEF1D, EEF1G, EEF2, EFTUD2, EIF2S1, EIF3F, EIF3I, EIF4A1, EIF4A3, EIF4E, EIF4G1, EIF6, ELAC2, ELAVL1, ELOB, ELOC, EMD, ENO1, ENO3, EPPK1, EPRS1, ERH, ERLIN1, EWSR1, EXOSC4, FABP3, FAF2, FAM120A, FAR1, FARSA, FASN, FAU, FBL, FKBP8, FLNA, FSCN2, FTH1, FUS, G3BP1, G3BP2, GANAB, GAPDH, GART, GCDH, GCN1, GET4, GGCT, GLUL, GMPS, GNB4, GNL3, GOT1, GPS1, GRB2, GRSF1, GRWD1, GTF2I, H1-5, H2AC21, H4C1, HACD3, HADHA, HAX1, HERC2, HGH1, HIGD1A, HK2, HLA-A, HM13, HNRNPA0, HNRNPA2B1, HNRNPA3, HNRNPAB, HNRNPC, HNRNPD, HNRNPF, HNRNPH1, HNRNPH2, HNRNPH3, HNRNPK, HNRNPL, HNRNPM, HNRNPR, HNRNPU, HNRNPUL1, HSP90AA1, HSP90B1, HSPA4, HSPA5, HSPA6, HSPA8, HSPA9, HSPB1, HSPD1, HSPE1, HSPH1, HUWE1, IARS1, IDH2, IGF2BP1, IGF2BP3, ILF2, ILF3, IMMT, IMPA2, IMPDH2, IPO5, IPO7, IQGAP1, JUP, KARS1, KATNAL2, KHDRBS1, KHSRP, KPNA2, KPNB1, KPRP, KRT18, LANCL1, LARP1, LBR, LDHA, LDHB, LGALS1, LGALS3BP, LMNA, LPCAT1, LRPPRC, LYZ, MAP1A, MAP1B, MAP1S, MAP7, MAP7D1, MAT2A, MATR3, MCM3, MCM4, MCM7, MDH2, MIF, MLF2, MOV10, MROH2A, MRPS22, MSH6, MTHFD1, MTHFD2, MTR, MYBBP1A, MYH9, MYO1B, NCBP1, NDUFS3, NKAP, NKRF, NME1, NME3, NONO, NOP2, NOP58, NPM1, NSF, NSUN2, NTPCR, NUCLEOLIN, NUDC, NUDT1, NUDT16L1, NUDT21, NUFIP2, NUP160, NUP88, NUP93, OTULIN, PABPC4, PABPN1, PAICS, PCBD1, PCBP2, PCID2, PCMT1, PCNA, PDCD6, PDHB, PDIA6, PDXK, PEG10, PELO, PFDN2, PFKM, PFKP, PFN2, PGAM5, PGM3, PGRMC1, PHB1, PHB2, PHGDH, PKM, PLBD2, PLEC, PLOD1, PLOD3, POLD3, PPIA, PPIB, PPP2R1A, PPP2R2A, PRDX1, PRDX2, PRDX4, PRDX5, PRDX6, PRKDC, PRMT1, PRMT5, PRP4K, PRPF19, PRPF40A, PRPF6, PRPF8, PRSS21, PSMA1, PSMA2, PSMA3, PSMA4, PSMA5, PSMA6, PSMA7, PSMB1, PSMB2, PSMB4, PSMB5, PSMB6, PSMB7, PSMC1, PSMC2, PSMC3, PSMC4, PSMC5, PSMC6, PSMD1, PSMD11, PSMD12, PSMD13, PSMD14, PSMD2, PSMD3, PSMD4, PSMD6, PSMD7, PSMD8, PSMD9, PTBP1, PUF60, PURB, RACK1, RAN, RARS1, RBM25, RBM28, RBM39, RBMX, RCC2, RP9, RPA1, RPL10A, RPL11, RPL12, RPL13, RPL14, RPL15, RPL18, RPL18A, RPL19, RPL21, RPL22, RPL23, RPL23A, RPL24, RPL26, RPL26L1, RPL27, RPL27A, RPL28, RPL29, RPL3, RPL30, RPL31, RPL32, RPL34, RPL35, RPL35A, RPL36, RPL37A, RPL38, RPL4, RPL5, RPL6, RPL7, RPL7A, RPL8, RPL9, RPLP2, RPN1, RPS11, RPS12, RPS13, RPS14, RPS15, RPS15A, RPS16, RPS17, RPS18, RPS19, RPS2, RPS20, RPS21, RPS23, RPS24, RPS25, RPS27, RPS27L, RPS28, RPS3, RPS3A, RPS5, RPS6, RPS7, RPS8, RPS9, RPSA, RRBP1, RRM1, RSL1D1, RTCB, RTRAF, RUVBL1, RUVBL2, S100A9, SDF4, SDHA, SEC13, SEC16A, SEC23A, SEC23B, SEC24C, SEC61A1, SEC61B, SERBP1, SERPINB12, SERPINH1, SETDB1, SF3B1, SF3B2, SF3B3, SFN, SFPQ, SFXN3, SHMT2, SHROOM3, SLC16A1, SLC16A3, SLC1A5, SLC25A1, SLC25A10, SLC25A11, SLC25A12, SLC25A13, SLC25A3, SLC25A4, SLC25A5, SLC25A6, SLC3A2, SLC7A5, SLIRP, SMARCA4, SMARCD1, SMC2, SMC4, SNRNP200, SNRNP70, SNRPA, SNRPA1, SNRPB2, SNRPC, SNRPD1, SNRPD2, SNRPD3, SNW1, SPTAN1, SPTBN1, SQSTM1, SRM, SRP14, SRPRB, SRRM2, SRSF1, SRSF11, SRSF3, SRSF6, SRSF7, SSB, SSBP1, SSR4, STAU2, STRAP, STX1B, STXBP1, SUGT1, SYNCRIP, TAF15, TARDBP, TARS1, TARS2, TBL2, TCOF1, TCP1, TECR, TFB2M, TFG, TFRC, TGM1, TIA1, TIAL1, TIMM50, TKT, TMEM33, TMPO, TPI1, TRA2B, TRABD, TRAP1, TRIM21, TRIM28, TRIM32, TRIP13, TUBA1B, TUBA4A, TUBA8, TUBB, TUBB3, TUBB4A, TUBB4B, TUBB6, TUFM, TXN, UBL4A, UFD1, UGDH, UMPS, UPF1, UQCRC2, VAPA, VARS1, VCP, VDAC1, VDAC2, VIM, WDR6, XPO1, XRCC5, XRCC6, YAE1, YBX1, YBX3, YWHAE, YWHAG, YWHAQ, YWHAZ, ZNF207
